Paper: PMC4317948
Gene lists read by software from the paper's tables and supplementary files (Rummagene). Names were converted to human gene symbols, whatever the organism studied; row order is not kept.

Column: cas0105-0258.nxml--Unnamed_5
Caption: Although recurrent copy number changes other than **2**  Recurrent chromosomal gains and losses in malignant rhabdoid tumorMany genesCCNL1, VEPH1POT1GRM8CLEC3A, WWOXLRP1BFHITROBO1AUTS2CNTNAP2PTPRDATBF1
Genes (9): ZFHX3, POT1, AUTS2, LRP1B, GRM8, FHIT, ROBO1, CNTNAP2, PTPRD
